Paper: PMC10875301
Source: Rummagene, which extracts columns of genes from supplementary tables. Genes are given as human symbols even where the study used another organism, and not in the table's order.

Column: main.nxml-Table_1-Gene
Genes (30): RSAD2 IFNL2 IFNB1 XAF1 LDLR IFIT2 ULBP2 MAP2 IFNL1 LAMP3 AKR1B15 CXCL10 OAS3 OAS1 IFI6 CMPK2 USP18 IFITM2 TNFSF13B IL6 TNFSF15 CCL5 SFN EPSTI1 OASL FN1 AKR1C2 IFNL3 IFIT3 LDHA

Column: main.nxml-Table_2-Gene
Genes (30): CINP NAXE RPL3 TMEM185A SLC2A2 PADI2 TNFRSF6B METTL17 RNF19A SLC3A1 SMYD3 MATR3 LAGE3 MC4R SLC17A1 LYG1 LIMS1 KCNIP1 MZT2B OGDHL PHLDB2 CLSTN2 RPLP2 SLC35B2 MAP4K2 DGUOK NAT8 F2RL1 RPL14 PHB2

Column: mmc1.xlsx-all-gene_name
Genes (2106): ZNF622 TRIM65 UBQLN2 KCTD12 VPS52 SNRPD3 ACO1 ZNF419 PLOD1 TUBA4A WDR44 CYP27A1 AMOTL1 CHPF PDZD2 SLC25A15 GNE NBR1 CDC34 OXTR CTAGE4 PCDH20 SMCR8 NUDT3 ZNF428 ANXA4 LRRFIP1 NKX2-8 C19orf18 ZNF264 AIMP1 PRAF2 EXOC3L4 LPIN1 UBAC1 NT5DC2 IL22RA1 PDXK TONSL INSR RAC1 TRIM16 RFC4 PPIF TDP2 AGFG1 RAP1GAP FZD4 GLB1L2 MAD2L1BP PHAX RFNG FERMT2 CSE1L IDI1 PHLDB2 CBX5 HECA CDKN1A BRI3 THAP3 DYNC2LI1 RNF128 GPRIN1 RIDA TTC22 KRT17 UTP11 VPS4B CXCL16 MCM5 TTLL5 TAF9 ZDHHC18 CYTH1 CLIC4 BAG6 ZYG11A TNFSF10 SCCPDH TP53RK SDC4 PHLDA3 TIPE3 VPS26A PARP14 PPP1CC SENP3 CADM3 SYT11 SFN PARK7 OCLN LIMS1 ZNF101 TOMM70 PMPCA CHML SNRPF IL18BP THRB KDM1A CISH PPP2R2A TM4SF4 CHRNA6 TRIAP1 CHRDL1 FGF1 ETFB LRCH1 TOMM22 NKX2-4 TMEM233 TBC1D1 ITIH5 NDUFS1 TMEM120B RNF213 SPNS2 AP2M1 XBP1 ADAM10 RAPGEF5 TLL2 ZNF624 SLC38A6 PURB NDUFA8 TRPA1 SQSTM1 ZNF710 SERF2 PI4KA DOCK1 ABTB3 LIX1L HNRNPH1 SRSF1 TNFRSF10A CYS1 HNRNPF PADI2 DPY19L4 CAPN1 SAAL1 HSPA13 TTLL12 PPP2CA THOC6 DPY19L3 TMCC3 CDK2AP2 PGM1 PYCR1 PSMD7 GJB4 TBC1D31 CDCA8 TNFSF9 GYG1 C9orf78 DNAI4 ELOVL7 KCNIP3 ZNF267 SERPINB1 SDCBP MALL ACAD10 LRPAP1 STOX2 TUBB2A TRPS1 PHLDA2 IGFBP4 UROS UQCC3 FIS1 PSMD1 FBXO33 CBR3 PTGES TPM4 ERP44 FKBP3 RPL18 KCTD21 JMJD6 UBE2Z SPX TACC3 RPLP2 LURAP1 PHLDB1 IDH2 ARPP19 C5 PIGK RORA REEP4 PITHD1 WNK1 ORAI3 JUP THEM4 PIM3 LSM3 RTN4IP1 PPIA MPHOSPH9 HMGB2 PYGB RPL12 ZNF440 ZNF274 USP1 MGST1 MYO1D HM13 BIRC6 NKX3-1 ACLY FDFT1 CPT2 PLEKHM3 STX12 SFRP4 CISD2 RIMKLA UCK1 FTL PDLIM7 CELSR1 SLC5A3 EIF3L CIB1 ITM2B SEMA5A DHCR24 MYO10 CD70 PCMTD1 RPL3 HES4 ZDHHC2 NTHL1 RPLP1 SLC25A5 UBN1 FLNC BNIP3 UBE2V1 SFT2D1 MYL12A CAV2 RPP21 SYNGR3 FHOD3 NEXN UGT3A1 PTGER4 SSRP1 SLC22A15 ZNF367 SETD7 ZBED3 RNF11 PLXNA3 ZNHIT6 C1S TICAM1 GMFB BMP2K RPS19BP1 ACOT13 ARAP1 PDE7A ADAMTS9 PAFAH1B2 SDHA ZNF486 TRA2B RPS25 HTATIP2 MAPK12 LRCH4 GADD45GIP1 POMK NUDT8 CA12 MAP4K2 CKS2 CCDC71 TMEM132A C6orf62 EFHD1 APOBEC3F GRB14 AMOTL2 GPR180 BRIX1 RAB11B IFNL3 STAT3 CTBP2 TOMM34 TNC EIF4B NUTF2 FKBP10 GRAMD4 IFIH1 TNS3 POLR3K TGFA DPM2 SLC9D1 WNT2B ATP13A3 SCARA3 ORMDL1 PPME1 RAB5A UGT2A3 KRTCAP2 SLC25A43 ZNF462 TMEM243 NOMO1 GPRC5C RAB1B CTU2 UCHL3 ATP6V0E1 LAGE3 ALDH1A3 PSTPIP2 CINP ODC1 CRYL1 USP42 STK4 JUNB VAV3 DIS3 GALK1 HINT2 BCAP29 SLC39A8 APOBEC3D SLC22A2 GLA PYROXD1 RGPD6 TMEM87B TLR4 SGTB CLSTN2 FNDC3B CDON RPS21 SLC35B2 LAMA5 BCL9L CREG1 SRRM1 NFKBIA ZNF627 GPC4 TXN RPL14 PRC1 VCAM1 SEMA4G BRI3BP SNX29 GNG11 EFNB3 MXRA5 OTUD1 CSNK1D RAN SH2D3A EPHX1 ZKSCAN1 CHAMP1 PDE3B IRF1 GAREM1 RC3H1 PLSCR1 DYNC2I2 TBC1D5 EIF1 IFI6 POU3F3 STYK1 RAB11FIP2 APRT ACTMAP THAP4 TIMM8A TAP1 ZMYM3 LSM4 SLCO2B1 SGO2 RSPRY1 CFI PAQR5 PLLP AKR1C3 ST14 MFSD6 PNPT1 RIC8A LMCD1 USP31 CDK19 RIMBP3C TEX261 SNRPB ZCCHC24 IFNB1 WDR1 ZNF280C DSP FKBP8 COPS6 VPS26B MFGE8 TSPAN14 PPP1CA ZNF562 VWA8 PLEKHF1 SHISA2 DTD1 TCTA SSH1 RACK1 SDR39U1 GOLM1 AJAP1 PIGB ISCU TEAD4 PPIH HEG1 WSB1 MPP3 TEX30 BNIP3L SP110 SLC35F6 TMEM263 PKHD1 LAMP3 CST3 SDCCAG8 SLC18A1 XRN1 FUT8 KIF22 ALPK3 SMYD2 PHF13 SESN2 APEX1 BUB1B RAB8B STX3 ZNF629 KCTD3 SH3GLB1 MAP2 SERPINE2 CAMSAP2 AMIGO2 GCA SMARCC1 LDHB ARLN EPCAM TPPP PAGR1 MARCKSL1 TRIM5 OXCT1 PLXNA1 RBM14 LAMTOR3 TSPYL4 NAMPT IL6 SIN3B TACC1 TMEM45A SLC71A2 S100A1 USP40 NUP133 GALE HNRNPA3 CALU TMEM154 ZMAT3 KRTAP2-4 MYDGF TMTC3 DDX60L PARVA PLCH1 PAPSS1 RNF214 ZNF25 DAD1 PSEN2 IL6ST CHPF2 RBMX2 DDX60 TNFSF15 MYO1E UBE2H TFB2M RPL35 QPCT IRF2BP1 ADM2 PYM1 ANKRD13C ARL5B IFI44 PPARGC1A TANC1 IL10RA PNRC2 TUBG1 GBP5 PRUNE2 DNPEP LDHA TGFBR3 DSC2 SIVA1 STARD4 PPP1R14C SAR1A KLLN SLC20A1 SLC36A1 OASL BIRC2 ZBTB41 TLL1 CMPK2 DDT CHCHD4 UBXN2A GABPB1 TCEA1 FZD8 PSMB9 RRP1 MET AZI2 TMOD3 SPTBN1 LGALSL RRP36 MC4R RECQL SHMT1 SERTAD4 PTPRJ MR1 TRIM58 TRIM21 PDRG1 COX8A CTBP1 RPL28 PPP1R15A RPL41 TFDP1 AURKAIP1 POLR2I RPL26 TNFRSF9 MRPS12 PSMA7 RPS15A ZFP36L2 EFR3A SOX12 UPF3B SNX24 SLC48A1 PDLIM1 PRSS8 MEX3D CEP78 RRP9 SLFN5 MAP7D3 RPS8 RNASEH2A RDH14 RRAS GDF11 FANCE SNN AMZ2 SSH3 RPL5 SEMA3A SH3GL1 ZDHHC9 PELO ALPK2 RAB14 TAX1BP3 TMEM120A PSMD12 STAT2 PRDX2 ACHE PLAU DDX5 EEF1B2 NFU1 PTK2B EPHX2 RGS17 TRAPPC3 DPY19L1 NECTIN2 NUBP2 SPOPL CENPO APP QDPR TSR1 NFE2L3 TMEM37 PPM1G FUT4 SRP9 ULBP2 NDUFA6 ACAT2 PCBP2 UBE2C PDGFB PARP1 HAPLN3 SLC44A2 OFD1 TIMM17A CXXC1 STK17A MIER1 TBC1D9 AZIN1 DAP3 ZSWIM4 RPA1 NUDT17 PPP1R15B FH VGF ZNF221 SLITRK5 NR1D2 MTCH1 TM7SF3 RAB3D RCC1L PGAM5 TNFAIP1 SUCLG2 IFIT1 ADAMTS5 RAB18 EGLN1 SCRN1 HERPUD2 PET100 ATG9A PEPD MPC2 TPMT TMED7 UBL3 FOXQ1 OSTF1 CCL5 RPL17 ENDOG ZNF224 SPSB3 ARL3 ITPRIP CXCL5 PATL1 PIK3AP1 SEMA3D SMS TBC1D2 ZBTB18 BCL7C PRICKLE1 KLHL21 PI4KB RAD9A ST3GAL2 NPIPB11 HNRNPA0 DAB2 DECR1 IL1A SKIC8 DENND4A NDUFB6 NCEH1 NDUFA11 GULP1 GALNT3 RCL1 DGAT1 CXCL2 ACSL3 TUBG2 SPDL1 MAD2L1 PARG RBFA EIF6 PIK3R2 CDKN2AIP ULK4 TPD52L1 SEC13 IRS2 PDCD6IP RPL36AL PDK3 PSMD11 KCNIP1 TMEM183A STS SLC18B1 PRKRA PCED1B USP22 TOP2A SLC16A6 APOBEC3G HIP1 SMO ZDHHC7 TRIP4 MAP1LC3C SPPL2A PLAUR SNX11 CCDC85B TEC RRP1B NUCKS1 NPTN DKK3 TBCE MYBBP1A RPL4 TIMM10 RAB27B PYGO2 SPINT2 RAP2B CHST15 RNF149 MRO TSPYL5 RPLP0 AFG3L2 RRN3 CNP GPBP1L1 RAB6A SUGP1 PTPN1 TXNDC5 PANX1 FAIM RASA2 STAC TRAF3IP2 TVP23B RHPN2 LDLR NOP14 TCP1 RAB32 COX4I1 SCD SDHAF3 NT5DC3 XRCC5 EIF3I PDLIM5 EIF5 NPC2 ACSM3 UBB RPS10 TRIP13 CLDN23 OAS1 TNFRSF10D CSGALNACT2 TAF9B TELO2 TMEM62 SLC6A6 CARD16 PHGDH TEAD3 NRBF2 ARID5B AGBL5 PABPN1 SLX1A ACTG1 SFXN1 SNRPD1 RHOF IFNL1 PRKD2 RPS3A ZC3H12C SLC2A12 NT5E DBT PRR14L STRN SEPHS1 THEM6 CEP76 SPCS3 SLC2A2 SQLE WBP4 TTLL1 MYH10 ASPHD2 ARL14 ANKRD1 TNFRSF6B MTCL1 CCDC112 MCM7 CAST TMEM185A SH3PXD2A SAV1 BHLHA15 CTSK RPL22 GAMT SRM TAF5L MIB1 RAPGEF2 CH25H ARMC9 NRBP1 OMA1 ZNF362 IRF2BP2 RARS2 SLC35C1 ORC1 PHACTR4 HSPD1 UBA52 CDA SNRNP200 PAPOLA NUDT21 RPL13A TMEM109 RHOT2 PIK3R1 FAM114A1 MEF2D TPX2 CDCP1 TRIM34 UBR4 SEC24D RAB19 RPL7 B4GALT1 SOCS1 BCR SMIM14 SAMD8 MARCKS GJA1 MAP2K2 TRIM25 SNRPA USP25 WDR26 TTPAL SLC12A7 C1orf116 PHB1 KCNK5 IFITM3 MAN1A1 TMEM265 PTPRG DPH1 SLC38A1 TMC6 WDR53 THBS1 ANXA5 PPP1R3C ANKEF1 TSR2 MGAT2 EGR1 GPATCH4 ZNF665 MARS2 MMP24 IFNGR1 CYB5D2 BTBD6 PDIA6 ME2 BICC1 RPL34 SLC25A6 BAG5 PSME4 FBL TGFBI ANKRD42 SNX10 CTSS UBA7 PGAM1 NOCT RCHY1 RNPEP CDC37L1 FGFR1 BMP2 RPS16 SGMS1 B4GAT1 NUP210 RSAD1 TM4SF1 PIGV METTL17 CRYM ID4 HSPA1B DUSP1 SLC35A1 TMOD2 ZNF547 TBX15 RPL6 TALDO1 FAM168A NXN MYRF ETV7 MOB2 POLR1F RPS6KA3 SBDS EIF2S1 MRPL57 DCBLD2 PNP PKMYT1 ZDHHC5 PLEKHJ1 SPRED2 FAM234A SLC39A14 PSMD5 SLC25A11 TMED3 PPA1 NFATC2IP NPC1 ZDHHC24 USE1 TXNDC15 RHOQ ATRX KRIT1 ACTBL2 TUBA1C SAMHD1 YBX1 SEC24B RHOB RPRD1A PRKAR1A MATR3 PLCB3 SPEN CCNYL1 ATP10A FSTL1 TRAF7 ACSM5 MAGEH1 HMGN2 SWAP70 MEN1 TMEM14A SRF PLS1 VPS51 CXCL12 UBE2L6 TXNIP ADAMTS15 SPTLC2 ZBED2 HSPB8 PIN1 MYO5B CCDC88A TDRD7 CXorf49 KHNYN PTGES2 SH2D2A EFNB1 IFIT2 NUCLEOLIN SNAPIN QPRT TDG ADD3 OGDHL E2F1 SRC SIGMAR1 CBR1 CHST7 ST6GALNAC4 NT5C SEC61A1 TXN2 YWHAH SLC29A4 CALCOCO2 KBTBD11 TGFBRAP1 ZNRF2 PTTG1IP MX1 KLHDC7A CBL ZNF714 ME1 LUC7L3 TRAM1 SMYD3 FAM86B1 SKAP2 PPA2 LSM14A TMF1 PRIM2 GDF5 TAF15 PRELID3B RAB3A TNFRSF14 NUP188 MRPL38 STC1 FZD2 ARHGAP21 UBTD2 TFPI2 PCDHGA2 TOMM20 TNFSF18 FOSL1 SPR VCPIP1 PNN ERCC1 NEFL CCND1 MOV10 TIMM44 ANKRD26 TMEM256 HOXA9 NDUFB11 STXBP3 ZMAT5 AP5B1 JARID2 PITX3 DDOST TSPAN1 DENND5A TMEM41A TNFRSF21 IRAK3 FAM229B ITIH2 TBC1D9B YOD1 ATP11C PDP1 ANXA1 SSNA1 FN1 XPC SLC16A4 CREBRF MRPS26 ERVMER34-1 FGF23 NCOA7 ADAMTS3 SNRNP27 RAP2A CSRP2 SRGAP2C PFKP SLC10A3 RUNX3 GTF2E2 APOL6 RGS3 EDEM3 HMGCR PCNX2 ENDOD1 NAP1L1 HK2 CCDC127 PARP9 POLR3A RAB2B DUSP11 ALAS1 STXBP2 ZNF426 NDUFC1 CASP4 SLC3A1 RBM8A PPP2R5B PABPC1 PKM UQCRC1 BCL2L15 SPAG5 CNGB1 SOX4 SSR1 CYB5A TRPT1 FBXW7 NGRN RAB10 NUDT16L1 PPP1R2 PTPN12 CREB3 GTPBP6 TRIM6 C2CD4A MSMO1 TNFAIP8 SGCB G0S2 TRIM8 PNRC1 PRADC1 SLC10A7 INTS6 RUVBL1 NOP58 PRR11 CTXN1 UFM1 HNRNPUL1 ZEB1 INPP1 CLDN4 POP7 UGT2B7 UPP1 SLC41A2 ADO PLK1 SPTLC3 PCDHB5 PA2G4 ZMYND19 SPAG9 RSL24D1 C12orf75 THOC7 IFNAR1 PAQR4 SLC6A2 DNAJC7 RAPSN ZNF664 PFN2 SLC16A12 NPAS2 PFAS NOTCH2 HSD17B7 NUP93 OGFR RPL23A NLGN1 SH2D4A PMS2 SLC27A2 POLD3 RAB7B VCF1 LAMP2 BTF3L4 TYMS SFT2D2 ITGB3 HMGB3 TOR1A TSPAN33 FAM168B ISM1 SLC25A39 KRT25 MEPCE INSIG1 OAS3 MAP3K2 RPL9 FTO DDA1 TAF7 CCDC185 FZD1 STMN3 PCYT1A SPRED1 CCDC134 RPS27A PAFAH1B1 PLK2 PIK3C2A CTBS TPI1 DNPH1 CLU SIAH2 RPL31 RPSA RPL37A CXCL9 ARGLU1 CEBPB ZFHX3 HDAC2 OSTM1 NMT2 NCOA3 IRF2BPL TOMM5 MAPK14 BATF2 NDUFS2 HERC6 RBKS PTGES3 OAT KRT18 CD47 TMEM163 MRAP2 PBK P4HB NT5C3A WAC NDEL1 SZRD1 SLC27A4 IFT172 STOML1 CUL7 NSMAF IFIT3 VRK1 NPLOC4 PPFIA1 CGNL1 FAF1 IPMK FLRT3 PNMA2 PRKAR2A TMEM140 RIN1 RASGRP3 PPP2R5A XAF1 N4BP1 PTDSS2 PAIP2 SLCO2A1 EWSR1 USP33 TRIM22 F8 ANAPC7 TM4SF18 CYP4F11 NASP IFITM2 THBS2 SKA3 SLC30A4 PKP2 TUFM LYSET DENND2D IFIT5 DYNC1LI1 UROD RAB3B WDR54 PTTG1 SEH1L C2orf42 DOLK PTGS2 USP14 FAM162A SLC35E2B PSMC2 HOXD1 FST RNF122 DDB1 DPM1 SNAPC1 PPP4R3B FBXO11 GCNT4 METTL9 TSPAN15 UQCRC2 PPP2CB TRIM2 PTGR2 RNF20 OAF MMS19 PKP4 CXCL10 CNOT12 RBM15B NAP1L5 TINAGL1 BMI1 SNX33 PLEKHA4 ROCK2 CALD1 SUMF1 HPS3 SNX17 NRCAM HSPA4L TIMM13 RPS13 YPEL1 VSIG10 ATMIN SPINT1 RPL26L1 MOB4 STK24 PLA2G15 STPG1 TYSND1 DESI1 SDHC KIF11 FGD6 ARHGAP22 FUCA1 CCR7 DDIT4L ENPP4 MSH2 YWHAG TRIM28 SCARB2 UQCC5 QTGAL ARID5A GOLGA8N LYST OPHN1 ARL9 CD38 BCL2 STX17 RNF168 SDS NEURL1B STX11 SAMD5 RAB12 STARD7 PDGFC BRAT1 RRAGA PNPO ECH1 CIRBP ZNF512 SNW1 FBLL1 KMT2D SBK1 SDF4 PEBP1 LOXL4 NDUFS6 MYC PRR15 CDK18 USP18 TROAP ADRA1B RIOK1 POC1A CCL14 PGM2L1 SASH1 ATP6V0A2 C18orf32 NPM1 TLR3 ACAD8 ZC3H7B RNASEH1 PACSIN2 CD44 USP3 SLC25A28 TCAF1 RBM43 USF1 PIERCE2 ACTN4 LZIC SDHB RAB36 TRIB3 MLLT11 RAPH1 SIRPA UBASH3B NSMCE1 UBA6 BSG PGD COL4A4 COX11 AP1S3 VCL RNF5 STK10 SP100 NFYA PLSCR4 TTC9 RBM3 THAP6 ENHO SNX3 SHCBP1 PIK3IP1 SMTN ZNF354B KHSRP RSPO3 MSC COA7 UBE2K TCFL5 CAPN5 ZBTB42 ZMYM4 RIN2 PLPP3 RCOR3 SDHD TMED5 DDB2 EIF1AX RPL35A YEATS2 NUPR1 PSMB6 SYNJ2 NEIL2 PLEKHH2 SLC2A13 MZT2B DGKH YIPF3 WDR5 CCL2 SLC38A10 SAE1 PPP3R1 RNF144B RFC5 NCKAP1 TSC22D4 FCHSD2 SLX1B GCAT RSAD2 LSM12 VPS4A F2R ICAM1 PIKFYVE TRIM59 SERPINB7 KCNV1 APEH SKA2 ZFAND2B PCBD1 ZBTB10 RAB4A PIM1 DAZAP1 NAA10 PGRMC2 PCSK9 OVOL1 MAPK1 PANX2 SOAT1 VCAN RPL24 C11orf24 RRAGC KCTD4 PRRG4 SRXN1 SEMA3C MFAP3 RPL37 SH3BGRL PSAT1 UBE2Q2 ARMC2 SSR2 LYG1 GCLC TXNDC9 UNC13B DEAF1 RMND1 TTK RNF19A AP1S2 SPIN1 SAMD9 PTPN18 PLEKHA3 HRK PPL TNKS2 DUSP5 OIP5 PANK3 WTAP ATP1B1 SPP1 MAP4K5 NIPAL3 OAS2 STOX1 RAB31 TNPO1 ENAH VRK3 FAM110B SLC16A13 SLCO3A1 AGPAT1 NUAK1 BTF3 PLCG1 UQCR10 TBC1D16 NAT8 AK5 SFXN5 CDSN HELZ2 IFNL2 GIPC1 AKR7A2 RARRES2 GATC SUPT16H YPEL2 SMC5 CFL2 YLPM1 NCKAP5 SHH GBE1 SLC2A6 PARP4 RASEF SETX CCNC SEC63 TAOK1 UBE2G2 SLC25A10 SLC5A6 ELF1 ANLN CMSS1 NBPF9 COL7A1 NUFIP2 TMEM42 BST2 MORC4 PDCD11 EDN1 DDX51 FGFRL1 LIPG UGDH ATP6V1C1 EPSTI1 RNF26 PXMP2 PHB2 PI4K2B SCARF2 TSPYL1 FMNL2 ELOVL6 SOX9 UBQLN4 VASP SARNP ACOT4 RASSF5 TNFSF12 LRRC58 SPRY4 SRPRB RRS1 GLB1 SERPINB9 NPR1 SAMM50 NFE2L1 WNT9A PMM1 PCNX1 ZNF600 RMI2 DNAL1 BIRC5 NR4A2 NKIRAS2 INTS5 SEC23IP MRPL12 AP1S1 SDHAF4 PEG10 PLOD2 NXT1 RIT1 NHP2 RNF121 PARPBP TK1 BOLA2 MEA1 APOL1 SMC6 PTMA PIR RASL11B ZNF823 NDUFV1 UNC93B1 PNPLA4 ACOT2 ADRB2 S1PR3 CDS2 B2M DFFA JMJD4 DENND4C RABGAP1L CYB5B SEC23A CRB3 TXNDC17 MAP7 RET SH3BGRL2 SLPI CCL20 TACO1 IKBKB OSBPL11 SH2B3 NR2F2 TAF13 UBL4A PYROXD2 SF3B1 RNF6 KDELR3 VPS25 RALY TMEM147 RPL8 PDSS1 PES1 RP2 TLR2 PNMA6A CFAP68 UBE2I RRM1 PKN2 BTG1 WDFY1 SNRNP40 SLC6A8 TXNL4A SMARCA5 RFWD3 ITPRIPL2 SF3B6 SACM1L GHITM STAM USP53 ACADVL SRPK1 F2RL1 SLC30A1 EIF3M ULK2 TMEM14C CCDC167 SRPX2 OXSR1 THEMIS2 SLC25A3 ZFP28 GEM DSTN UNC119B TXNRD1 REEP6 TAF2 SECTM1 MRPL4 PSMC1 SLC25A37 MAP6D1 RTP4 TNFSF13B UQCRH HINT3 KLF9 TMEM47 TIMP3 AKR1B15 RTCA CENPB PLEKHM1 RICTOR RPL11 CORO2B RHNO1 ZNF395 PBXIP1 DPY30 MNMIP1 SLC38A2 SUCLG1 RCOR1 PITPNB ZNF570 PDAP1 LIMA1 ATOSA PPM1K DEFB1 CIMAP1B HS1BP3 MAPK8IP1 HFE GBGT1 SLC2A4RG CDC50A POLR1H PLEKHA2 SPOCK1 FAM199X SEC14L6 TMEM212 TMEM50A EIF4G3 NUDC PKD1 FARSB SLC17A1 LCP1 SFXN4 TNF PDK2 GAA TMEM35B PMVK PHYH SLC35A4 DGUOK ERFE TGM2 DNAJC22 RNF103 ZMAT2 IZUMO4 APOOL UQCR11 UBXN2B SERBP1 UFC1 ZNF516 CDYL2 CNIH1 ALKBH7 HNRNPC POLR2C DDX46 TMX4 DEPDC1B TRAPPC2L AXL SLC25A16 KDM3A CNOT2 PCYOX1 MED31 IER5 ZC3H12A SACK1B PITRM1 STON2 VEZT TMEM165 AKR1C2 CHP1 STMN1 WASF2 SERPINH1 ZBTB35 IER2 RREB1 WNT7B ARL4C MAP2K1 ZNF708 VANGL2 NUDT22 IRAK2 COX5B NR3C1 RPS14 EBNA1BP2 CDH6 UBXN6 TFRC TMED4 DIS3L NUP54 SMC1A SUCO EIF4EBP2 RNF19B UGCG OSMR RAB13 RDH11 TNFAIP2 RPS3 PSME1 PEX13 FZD5 ZFYVE26 SH3BP5 ARHGEF35 OR2A7 PROSER2 WBP2 WWTR1 RIGI TLE1 CEP295 GOLGB1 RBMX EHD2 PRPS1 IFI16 RND1 TBK1 RAB9B PTN IPO5 TOB1 NEDD9 PML SREBF2 ZC3HAV1 STUB1 SMC3 HCRT RASD1 NNMT DNAAF10 SLC39A10 TBC1D8B PPDPF TBCC MT1H SYTL2 NONO UEVLD OSGIN1 NAXE PYURF WASL VBP1 CAD UBQLN1 IL13RA1 PUM3 RBPMS SAMD9L CRYAB WSB2 RSL1D1 VTI1B TRIM14 SCN3A SGPP2 L3MBTL4 FEM1C KMT2C GLS PPP1R37 WDR6 SYT13 PERP RABAC1 JAK2 TMEM167A PLIN2 SDC2 RSBN1L UQCRFS1 EFHB PTPRE MSANTD3-TMEFF1 NDUFA2 XRN2 SSTR2 PPP5C NHS SENP5 STARD3NL CDC42 CCNA2 BAZ1B MLF2 TM2D1 PFKFB4 THAP11 PCSK5 POFUT4 RPS18 KDM6A FRK RPS9 PLXNA2 TMEM184C USP10 CD2AP STRIP2 KCNJ15 POLR1E HSD17B10 PAK2 TUBB6 PAPPA IL17RD ADAR SEC24A NTPCR ZNF467 MKI67 FGFBP1 SPSB1 SOWAHC PFDN2 RFC3 FAM177A1 STAT6 FERMT1 JOSD1 PIK3CA COX20 SPATS2L TGFB1 SLC38A5 GALNT14 STOML2 TTLL7 PABPC4 MAZ MKRN1 GPN2 TP53 TPM1 ABCC9 SF3B5 MECR SEMA3E RPS23 PAIP2B RPL10A SMAD3 AKR1C1 HNRNPA1 HNRNPL TXNDC11 SF3A3 CNOT8 TCF25 TMED9 WWP1 CDT1 ZNF721 FUT1 SMIM13 MT1E SAMD1 TEF SRSF7 TRANK1 PLBD2 RBM47

Column: mmc1.xlsx-q_0_05-gene_name
Genes (1114): TMEM50A ITM2B SLC16A4 RPL3 SMC3 TBK1 RTP4 SLFN5 STK24 FZD5 SMC6 RPL41 SOX4 ST3GAL2 ZEB1 SOX12 APRT TOMM70 UBB DDT TMOD3 BMP2 UBE2Z KCNIP1 PHLDA2 SLC22A2 PIK3AP1 WDR54 ZFP36L2 PGM2L1 NR2F2 SUPT16H RPS6KA3 OTUD1 TNPO1 OSGIN1 PIK3CA BHLHA15 HNRNPA0 SLC39A8 CORO2B MFGE8 TMED7 IFIH1 HECA PPM1G STARD4 PLPP3 SNN TDRD7 NXT1 PIGB CFL2 MLF2 PBK LAMA5 NEXN ANXA4 PANX2 SLC18A1 CTSK CHRDL1 RAB14 ARL4C TXNRD1 FAM177A1 PITX3 IFI44 SOX9 PIGK IFI6 PMPCA RAB12 TRIM5 AZI2 THBS2 OXTR MAPK14 ZBED3 ATP10A SERPINB1 TCEA1 SH2B3 TTLL12 ITPRIP AKR7A2 SPR OXSR1 ZBTB18 RPS27A TMEM87B SDHC ZBTB35 PSTPIP2 RPL14 PABPN1 GMFB TELO2 PRDX2 RNF213 TSPYL5 PCBP2 LRRC58 PPP2CA NDUFB11 FZD8 TMEM140 SRC LDHB RBMX GJB4 SLC2A4RG RPS19BP1 AGBL5 RGPD6 VCAM1 PANK3 RAB10 GAMT LDLR MYO5B KMT2C PCBD1 RHOF SNRNP40 OAS2 FARSB TRIM8 RASSF5 EBNA1BP2 PLK2 MAP4K5 CXCL5 ZSWIM4 RHOB TRAM1 RNF168 PSME1 RSL24D1 OAF ULK2 PDCD11 TMEM256 ZNF710 PDXK PYGB PELO SYT13 ZMAT3 SRGAP2C PKM OAS1 IFIT3 TMEM243 E2F1 OGDHL EDN1 TRIM16 TNFRSF6B SNRPF PYCR1 SOWAHC STXBP2 PSME4 PTPRG SLCO2B1 ZBTB10 LRCH1 UBQLN2 TOMM22 SDS PIKFYVE VTI1B SLC2A13 TAF15 PFAS PPP1R3C PCED1B FDFT1 PARP9 MT1E LSM12 CCDC167 FOXQ1 TANC1 UCHL3 ID4 RICTOR UBE2C GPRIN1 CYB5A NAT8 TAF9B ST14 TMEM62 BAG5 RPS25 EIF1 SLC25A39 IFITM2 APOOL NDUFA8 SIRPA SERPINB9 VEZT NGRN QPRT SENP5 FGFRL1 HERC6 SNRNP27 RNF19A FEM1C CCND1 KCNV1 ORAI3 GLB1 SLC9D1 SMYD3 CDC37L1 SPNS2 PKP4 SLX1A GIPC1 TMEM35B TEAD3 SCARF2 EXOC3L4 VSIG10 PEBP1 TGFBI SH3BP5 PLAUR SDHB HEG1 IFI16 LSM4 PADI2 TRIM14 XRN2 SPRED1 RCC1L BTF3 SPCS3 SAMHD1 SYNJ2 MRPL12 TNFSF10 RNF122 ZNRF2 SAE1 TLR4 HNRNPH1 TRAF7 RASA2 IDI1 EWSR1 XPC PPA2 CDCA8 ENPP4 SPDL1 RAPH1 CAPN1 SSTR2 TSR1 BCR TNKS2 RAPGEF2 TK1 AKR1C2 HINT2 GABPB1 NT5DC3 TSPYL4 RIN2 ALAS1 MYBBP1A NRCAM MRPS12 SETD7 SOAT1 WDR26 RORA RNF128 TXNDC11 PPM1K MET PERP SLC3A1 SLC16A13 PANX1 PRKAR1A WNT7B SF3A3 TXNIP RAB27B PAGR1 TAF13 RPS8 BCL2 PPP1R15B RIMKLA SMIM13 MC4R LIPG USF1 IKBKB TCF25 ATP11C LPIN1 TGFA PUM3 TTC9 SDC4 TTK HSPB8 ARHGEF35 RRAGA NT5DC2 ALPK3 PSMD5 MIER1 RAP2A POLR1F APOL6 ULBP2 RIDA PTPRJ THEM6 VPS25 INSR PHB2 PPP2CB ACAT2 HFE PSMD7 SPEN NPC1 ENDOG SLC20A1 TNFSF13B NRBP1 PLLP IFNGR1 DCBLD2 COL7A1 USP31 SUCLG1 GAREM1 ARL14 ARL3 GPC4 AP1S3 SQSTM1 SQLE UBASH3B RIT1 DDB2 STK17A ENHO ZNF267 SLC35B2 UQCR10 SLC48A1 PNPT1 DDIT4L FUCA1 TMTC3 TTC22 SMIM14 PIN1 SMCR8 PTN G0S2 UBA6 FZD1 ADO SRSF7 POLR3K IL6 VBP1 KIF11 SLC38A1 RABAC1 METTL9 THBS1 PLK1 CHPF DPY19L1 ELOVL6 TMEM167A ADAMTS3 SLC25A3 THAP4 TNFRSF21 SH3BGRL FMNL2 RNF20 STYK1 ZNHIT6 KRIT1 FZD4 PITRM1 DKK3 TBC1D9 TEX261 LAMP3 PLCH1 SPPL2A ZNF664 AP5B1 IFNAR1 TRIP4 PHLDB2 XRCC5 WDR6 RAP2B PET100 MAP2 SLC35A4 NNMT NOCT ALKBH7 PLCB3 FNDC3B NEIL2 SLC25A15 TBC1D1 CINP PPP2R5A NFATC2IP RAB32 CIMAP1B GPBP1L1 RSAD2 MATR3 NUDT22 SCD ELOVL7 SREBF2 RPS23 ZC3H12A SCARB2 METTL17 MEPCE RPS18 CDH6 SLC2A2 C1orf116 EIF4B DENND5A SNX17 MAP7D3 STOML2 SASH1 DUSP1 APEH FBXO11 VANGL2 FAM168B TMX4 CDK18 QDPR EGR1 CCNYL1 TMEM154 ZNF600 TIMM13 IFIT5 MSC TTLL1 RPL37A PNN LGALSL SLC41A2 NT5E USP25 MAP7 TRIM28 TRIP13 MAP4K2 PKN2 SIN3B BICC1 TMEM185A TUFM RAB3D PIK3R1 TGFBR3 PMS2 MZT2B KCTD4 SPTLC3 ODC1 CLSTN2 PRAF2 ME2 TALDO1 CIRBP HMGN2 LAMTOR3 OAS3 PRRG4 ZNF721 ADRB2 IFNB1 PPIF SLC29A4 SAMD8 MCM5 LMCD1 SDC2 PPP1CA ISCU CREBRF PRR15 ITPRIPL2 SETX ZNF622 RFC5 VCAN ERP44 SLC39A10 TMEM233 MRPS26 ENDOD1 SACK1B BRI3 NUDT21 CALD1 TACO1 PML FAM168A SAV1 SHCBP1 MMP24 CST3 SPOPL ZMAT5 PI4KA GALNT3 AP2M1 CXorf49 SLCO3A1 FAM234A PPP1CC PNPO TCTA ZC3HAV1 ABCC9 TROAP EPCAM PDLIM5 NFKBIA ADD3 SGMS1 KRTAP2-4 ATP13A3 PDGFB IFIT1 CGNL1 RRP1B SRXN1 AZIN1 RECQL SLC2A6 TEX30 UNC93B1 SUMF1 JUNB PAPPA KHSRP GPR180 PLAU LUC7L3 ITGB3 MOV10 ARL5B GCAT XAF1 SLC25A37 NUBP2 PPP3R1 NMT2 STRN LAGE3 RPS16 SFRP4 RSPRY1 YPEL1 PSAT1 RGS3 TMEM147 CAV2 LIMS1 CFAP68 UROD RPS3 ARID5B RBKS SPAG9 DDB1 FH NBPF9 TOMM34 SPIN1 TMEM14C VPS26B TACC3 TRIM25 AP1S1 ATG9A EGLN1 DESI1 CREB3 UGT2B7 HSD17B10 RAB1B PNMA2 UBXN2A TLR2 UQCRH SRPX2 MFSD6 UGT2A3 PCYOX1 PLEKHA4 WASF2 ATP1B1 STX11 MOB4 CHML HMGCR PPARGC1A SAMM50 COL4A4 IFITM3 CNOT12 CTSS B2M SEC23A SUCO TDG SLC39A14 SLC27A4 DNPEP RAN KHNYN SLC12A7 NUP133 PGD CENPB RRM1 BMI1 NECTIN2 YBX1 CDC42 RPL4 NAMPT BTG1 RCHY1 DTD1 TSPAN1 UBE2V1 TPM1 FRK FBXW7 TAX1BP3 SBDS RBFA PPL TMEM37 GDF5 RP2 GRAMD4 UFM1 MEA1 NR3C1 SAMD9 UEVLD QPCT LDHA TINAGL1 WNT2B BSG RPL22 CLU KDM3A SMARCC1 BNIP3 SEMA3D RRAGC RNASEH2A IRAK2 TICAM1 PARP14 RSAD1 CDA OASL TONSL UBA7 SMAD3 UNC119B SFN MIB1 TMEM14A AK5 SRM SLC36A1 PLOD2 GNG11 TVP23B PSMB9 SKAP2 PRC1 RFC4 RPS15A UBL4A FGFR1 USP10 CCL5 PTPN18 B4GALT1 ADAM10 SERPINH1 TNFRSF10D SIVA1 TYMS SPAG5 TXNL4A PLIN2 RHOT2 OSBPL11 SEC24A RRP9 TNFSF9 HTATIP2 AKR1C3 ZFP28 LYST FUT8 FGFBP1 UBE2H CBL CUL7 CCDC85B MLLT11 PHYH PLOD1 ZDHHC7 SNX24 ICAM1 SPTBN1 SLC25A16 NUTF2 SLC25A10 PDLIM1 BCL9L TXNDC17 RC3H1 SDF4 TPM4 RAB31 NAXE PHGDH SMO ZNF354B RAB19 ZDHHC18 PITHD1 TMEM47 SLPI PTTG1 ELF1 SYNGR3 RAB8B TMEM183A PCDH20 CCL20 BUB1B TTLL7 PA2G4 MAPK12 IFNL1 TUBG1 ETFB TNFAIP1 MORC4 SSNA1 TRIM21 SSRP1 SGCB GLA CSE1L RPSA EEF1B2 PRKAR2A HOXD1 PEG10 ZFYVE26 COPS6 DGKH LAMP2 IRF2BPL USP18 XRN1 SEC61A1 PARP4 PTDSS2 TXNDC5 ANKRD1 NKX3-1 PAIP2 KIF22 PIM3 ZNF428 EPHX1 SERBP1 TRANK1 TOB1 KLHL21 RPL17 CHRNA6 CASP4 PDLIM7 CD44 SLC25A5 JOSD1 IPMK NUDT3 PIR TPI1 TNFSF15 TDP2 WDFY1 CBX5 POC1A STMN3 HNRNPC MALL SHMT1 RUVBL1 DPY19L4 STX3 CXCL10 IFNL2 TLL2 NUCKS1 RAPGEF5 TNFAIP2 POLR1E CTAGE4 PLXNA2 KRT18 RPLP2 RNASEH1 PPDPF HNRNPF THEMIS2 FTL PRSS8 GBP5 ZMAT2 SOCS1 NPLOC4 PABPC4 NPM1 RBMX2 HELZ2 DDX60L PITPNB PARP1 ARMC9 TMF1 STPG1 SGPP2 GNE UQCRFS1 IFIT2 SDHA TOP2A RAB2B YEATS2 PLEKHJ1 MRPL57 NOP14 PFKP DEFB1 RBM43 PPFIA1 PHACTR4 DOCK1 RASEF LYG1 SGO2 RSPO3 CD70 TRIB3 PNRC2 IL22RA1 STXBP3 TAP1 NAP1L1 FAM114A1 FUT1 NEFL LRRFIP1 JAK2 CREG1 SEH1L PPP4R3B PRUNE2 NUP188 UGDH SLC25A28 SMC1A PPP1R15A TMCC3 NFU1 C9orf78 CHCHD4 RPA1 MAD2L1 PFKFB4 GYG1 SAMD5 ATRX FHOD3 B4GAT1 RNF149 TRIM59 RPL7 PI4K2B MAD2L1BP PNP WNK1 CDSN SBK1 TXN TNFRSF9 CENPO RPL24 IGFBP4 F2RL1 SLC6A8 REEP4 CYB5D2 CLDN4 CTBP2 SWAP70 WDR1 SNRPD3 DNPH1 IRF1 CDC50A GTPBP6 GCNT4 MGAT2 SLC25A11 UQCRC2 STAT2 OGFR NDUFA6 GLS SRSF1 BCL7C SP110 TBCE ARPP19 SPP1 SMARCA5 DSC2 RFNG PIK3R2 HDAC2 MRO PPIH ZFHX3 NHP2 AP1S2 POLR3A EPSTI1 CCL2 GLB1L2 UBAC1 TMEM165 CMPK2 DDX5 NSMCE1 ERVMER34-1 RAB3B AJAP1 STC1 CH25H EFNB1 TIMP3 SLC16A12 RAB18 TPX2 LSM3 ME1 FGF1 TLR3 SAMD9L SCCPDH JUP TRIM2 DGUOK ACSL3 TRIM22 RAD9A RHOQ RPL8 GDF11 CNP AFG3L2 CCDC71 AKR1B15 SP100 ABTB3 PNRC1 SDHAF4 PMVK CFI USP14 ZNF562 SLC17A1 TM7SF3 TUBA4A RTN4IP1 ZC3H12C ZNF224 SMTN HSD17B7 NRBF2 STX12 C6orf62 DDX46 WDR44 SIGMAR1 RDH11 CCNA2 ETV7 RPL5 UBTD2 OFD1 PIERCE2 ZCCHC24 PROSER2 RPL11 ZNF708 PSMD12 FCHSD2 MAN1A1 OSMR PLSCR1 UBXN2B PTGES2 PDGFC RAB9B DAP3 PATL1 RRAS TM4SF1 TRA2B SLC25A6 SPTLC2 SF3B5 PPA1 PLEKHH2 TNFRSF10A KCNK5 N4BP1 SNAPC1 TCAF1 IFNL3 UBR4 RPRD1A PHAX ISM1 SAR1A MYH10 FSTL1 WBP4 NHS SNX3 SLC2A12 ACAD8 SLC5A6 RFC3 TFPI2 UBE2L6 ANAPC7 NKX2-8 STON2 FN1 FTO BRI3BP NDUFC1 IL10RA THOC7 SGTB RBM14 CALCOCO2 KCTD12 RAPSN MAPK1 TGM2 XBP1 KCNIP3 POU3F3 SHISA2 CHST15

Column: mmc1.xlsx-q_0_05_up-gene_name
Genes (637): HERC6 IFIT2 UBE2L6 XBP1 KMT2C MAP2 PNMA2 SMARCA5 SLC2A13 ACSL3 SPPL2A RCHY1 RAB12 TTC22 SLC2A12 VEZT EPHX1 ENDOD1 PIK3R1 GJB4 PAIP2 PDGFB WASF2 HTATIP2 TXNDC11 SLC25A28 SLC12A7 SBDS SAMD8 TAF13 SMIM13 TMEM154 TMF1 CXCL5 LRRC58 SLC38A1 PANX2 PLPP3 SERPINB1 IFI6 PDLIM5 RAP2A ELOVL6 PAPPA GBP5 OSBPL11 TGFBR3 PPL ZNF562 SAV1 ZC3H12A PANK3 RAPSN LGALSL PIERCE2 SH3BGRL TMEM35B IFNL2 HELZ2 SLX1A ZNF710 TLR2 PPP2CA CTSK TNFSF9 NFATC2IP RHOQ FNDC3B TMEM47 PPP1CC SETX PPP3R1 SMCR8 ICAM1 CORO2B ZFHX3 SFN LAMA5 FEM1C ATP11C UBR4 SOWAHC UBQLN2 TGM2 FDFT1 BNIP3 SH3BP5 STX12 SP100 MAD2L1BP ELOVL7 FZD4 RBM43 SREBF2 ACAT2 COL7A1 ARPP19 RHOF PSMD12 EGLN1 HECA STRN TRIM5 SHISA2 SLC20A1 CALD1 CMPK2 RAB31 FBXW7 FGFR1 SAR1A AKR1C3 PIM3 LDLR AKR1C2 AZI2 HNRNPH1 SLCO2B1 TVP23B ANKRD1 WDFY1 ENPP4 CLU RORA LRCH1 IFIT5 TFPI2 PPM1K PLLP TOB1 UFM1 STAT2 PTPRG NR3C1 ATG9A SYNJ2 TRIP4 CFL2 IFNL3 IFNAR1 SEC23A CTAGE4 CAV2 PPP2R5A UBA6 TBC1D1 RAB27B IFIT1 CXorf49 FAM177A1 ERP44 CNP UBE2V1 HFE SLC2A6 PRR15 OAS2 AP5B1 MOV10 STXBP3 ZNRF2 RNF149 WNK1 GPR180 ZC3H12C UNC93B1 SLFN5 IRF2BPL DPY19L4 RSAD2 SPRED1 PLSCR1 PSMD7 NT5DC3 STXBP2 PPP1R15A INSR TTC9 SCARB2 OTUD1 ULBP2 NFKBIA TALDO1 OSMR ADD3 TMEM140 CHST15 KLHL21 PARP4 UBE2Z LAMTOR3 PNP JUNB CALCOCO2 TNFAIP2 NPC1 PTPRJ BTG1 LYST RAB18 OGFR CCL5 QPRT PPIF SPAG9 RSPRY1 SNX24 SYNGR3 CXCL10 PRKAR1A ZDHHC18 RABAC1 CREG1 SLC16A12 SOAT1 NOCT LDHA RAB10 RAP2B PITX3 SEC24A CCL2 SLC41A2 HSD17B7 SGTB RRAGA ZC3HAV1 ATP1B1 RNF213 CHRNA6 SRC PERP IRF1 HEG1 PLEKHA4 EPSTI1 CTBP2 SMAD3 FMNL2 OAS1 STK17A SLC36A1 RDH11 UBA7 FGF1 RICTOR BRI3 KCNK5 IDI1 UBXN2A ZNF600 UEVLD RASSF5 PANX1 NECTIN2 CHPF SGMS1 TBK1 TLR4 MALL GNE TNFSF13B CIMAP1B RNF168 NKX3-1 HOXD1 TBC1D9 TMEM62 TSPYL5 PGD HINT2 TRIB3 IKBKB FCHSD2 CD44 SSTR2 TNPO1 TMCC3 EDN1 CYB5A ZFP28 MAP4K5 ITPRIPL2 MYO5B PPP4R3B CDA IFITM3 RAB19 IL6 ETV7 TRIM8 UBE2H RSPO3 FUT1 GCNT4 CNOT12 SRXN1 CDK18 SLPI PDLIM7 FRK RECQL MLLT11 FN1 B4GALT1 APOOL UCHL3 NRBP1 CASP4 LAMP3 PPP1R3C APOL6 POU3F3 GIPC1 SEMA3D PKN2 MAPK1 MET ARHGEF35 IL22RA1 TNFRSF9 ZFYVE26 RASEF PNRC2 C6orf62 EPCAM PKM SPP1 NAMPT XRN1 ITPRIP ZEB1 SUCO PSMB9 PRUNE2 LAMP2 VSIG10 TLR3 ZFP36L2 STPG1 ID4 LIPG GNG11 PIR PELO PATL1 CCND1 PDLIM1 CD70 PIK3CA QPCT PFKFB4 THEMIS2 RP2 FZD8 TNFAIP1 AP1S3 PML ZNF267 ZSWIM4 UGDH RGPD6 PSME4 ME2 DDX5 AZIN1 OAS3 PPFIA1 RAPGEF5 PCED1B AP1S2 GABPB1 SLC25A37 DEFB1 MIER1 SWAP70 FTL SMIM14 SNX3 LMCD1 CREBRF PFKP SETD7 TXN CDSN UBASH3B RAB32 PTN DESI1 RAB2B IFI44 ALAS1 TMEM87B TRANK1 RRAGC SOCS1 TMED7 DPY19L1 ELF1 PI4K2B DSC2 WDR44 CH25H SDS ORAI3 HMGCR CDC42 DDX60L PHACTR4 PPP1R15B JUP ATP13A3 USF1 WDR1 SH2B3 TMEM233 RC3H1 MAN1A1 N4BP1 SCD ZCCHC24 TMEM243 WDR26 TANC1 SRGAP2C SMC6 IPMK TINAGL1 PROSER2 PHAX SGPP2 SGCB TRIM22 SLC39A14 MIB1 SPEN VCAM1 TMEM167A TIMP3 RPS6KA3 RPS27A USP25 ADO CCL20 TDRD7 TICAM1 PNPT1 EFNB1 PLXNA2 DNPEP TPM4 ZBTB10 TPI1 NEFL SQSTM1 TMEM165 DGKH TXNRD1 CFI CCNYL1 RAPGEF2 PPP2CB SENP5 STK24 SAMHD1 TRIM2 IFNGR1 SIN3B RIT1 SFRP4 OFD1 IFITM2 JAK2 WBP4 DDIT4L SLCO3A1 BSG UBTD2 FZD5 TNKS2 MGAT2 PARP14 ZBTB35 IFI16 TRIM21 NT5E USP14 SP110 TNFRSF10A FAM114A1 TMTC3 SDHAF4 CTSS OXTR TUBA4A SLC16A4 MFGE8 PRSS8 PLAU MRO TLL2 STYK1 SLC16A13 TNFSF15 MAPK14 PARP9 TM4SF1 RPRD1A COL4A4 MOB4 KRT18 NBPF9 PLCH1 STC1 ARL14 TMOD3 SLC22A2 MSC KHNYN PGM2L1 SASH1 TTLL7 DUSP1 POLR3A TDG IFIH1 YEATS2 IL10RA TGFA EXOC3L4 SLC25A16 IRAK2 MAP7 SPOPL ULK2 PIK3AP1 STARD4 SQLE C1orf116 SHMT1 OSGIN1 ZNF708 ZNF224 PSME1 TDP2 USP18 SDC4 MFSD6 GALNT3 ST14 TRIM14 CREB3 ME1 XAF1 ZNF622 FUT8 CLDN4 ARL5B FBXO11 B2M HSPB8 KDM3A RAB8B RAPH1 PITPNB PPA1 BMP2 GYG1 USP31 GLB1 CDC37L1 DENND5A KCNV1 RNF122 OXSR1 TMEM50A ITGB3 SKAP2 PIKFYVE SACK1B TPM1 SAMD5 OAF RASA2 BCL9L CBL PLOD2 RIN2 SRPX2 ABTB3 SPTBN1 GPBP1L1 EWSR1 RAB14 SAMD9 PNRC1 SERPINB9 LPIN1 GLA RRAS IFIT3 EIF1 PSMD5 SAMD9L JOSD1 OASL LRRFIP1 FGFBP1 NKX2-8 IFNB1 IFNL1 PHLDA2 PITRM1 TAP1 TRIM25 NPLOC4 TRIM16 SOX9 BAG5 THBS2 PRRG4 G0S2 ST3GAL2 RTP4 CST3 STX11 PLIN2 RIMKLA VANGL2 AKR1B15 NRCAM PLAUR TMEM14A IGFBP4 NRBF2 RAB3D ITM2B

Column: mmc1.xlsx-q_0_05_down-gene_name
Genes (477): PDXK TAX1BP3 PYGB E2F1 TACO1 RBM14 EEF1B2 SLC2A4RG PPIH NUBP2 PSAT1 SERPINH1 RPS19BP1 SDHA UQCR10 CINP SNRPF ANXA4 RPL3 ETFB TTLL12 KIF22 SMARCC1 SUPT16H TM7SF3 BUB1B NUCKS1 SEC61A1 WDR54 ADAMTS3 SLC39A8 MYH10 NHP2 SDHB ADRB2 NAT8 RPL41 PRAF2 UGT2A3 TTLL1 TAF9B MORC4 MLF2 CHRDL1 SMYD3 EGR1 TRIP13 FAM234A KIF11 SPTLC3 RPL4 RPL22 SHCBP1 PPDPF UROD DOCK1 SLC3A1 TNFRSF10D TUFM THEM6 ABCC9 ARID5B CYB5D2 TAF15 SLC27A4 SNRNP27 PMVK TXNL4A PCYOX1 PLCB3 AP2M1 RNF20 PEG10 LAGE3 TMEM147 TSPAN1 SNRNP40 POLR3K NR2F2 B4GAT1 SIGMAR1 CDCA8 LSM3 PDCD11 PHYH LDHB RPL7 PPP1CA ZMAT2 LSM12 CCDC71 SLC35B2 SPNS2 UNC119B PI4KA PTGES2 TCTA SOX4 CFAP68 ENDOG DDB2 RTN4IP1 NDUFC1 SRSF1 SERBP1 NDUFA8 FTO RIDA EIF4B RUVBL1 EBNA1BP2 PMPCA AGBL5 ZMAT5 UBAC1 TNFRSF21 PITHD1 KHSRP ZNF664 NPM1 CBX5 DKK3 STX3 PABPN1 SYT13 HNRNPC ZDHHC7 RBMX2 CCDC167 TRAM1 BCL7C TRIM28 AP1S1 AFG3L2 RAB9B RPL8 DTD1 RPS3 TYMS RFNG CDH6 PABPC4 PADI2 NHS DNPH1 POLR1E PIGB UBE2C RPL24 YPEL1 UBXN2B NAXE TXNDC17 XRCC5 NAP1L1 PLK2 TIMM13 SLC25A6 TRA2B PRDX2 ERVMER34-1 HNRNPF VBP1 THOC7 RFC5 PPARGC1A SPAG5 AJAP1 GCAT TGFBI TBCE GAREM1 HNRNPA0 BMI1 RBFA STMN3 KRIT1 SLC48A1 HDAC2 COPS6 SPDL1 SLC9D1 TNFSF10 CIRBP SBK1 ARL3 SGO2 RAB3B TEX30 RFC4 RAN SLC25A5 RRP9 CENPO PSTPIP2 GAMT SUCLG1 F2RL1 PEBP1 XRN2 TELO2 DGUOK SDC2 GPRIN1 PPM1G SLC25A15 PNN PLOD1 SIVA1 NUDT22 PLEKHH2 VPS26B FSTL1 GDF5 RBMX NMT2 NEXN KCNIP3 SLC5A6 KCTD12 SF3A3 WNT7B ISCU TCEA1 ENHO SPTLC2 CLSTN2 GMFB CHML YBX1 DDT NUP188 HSD17B10 TUBG1 ZNF354B SNAPC1 RGS3 PNPO SUMF1 FUCA1 ZNHIT6 MMP24 PHB2 CHCHD4 MCM5 NEIL2 WNT2B TEAD3 RPS8 SLC25A3 RAD9A GTPBP6 SPIN1 GRAMD4 POC1A TXNIP NDUFA6 APEH RNF128 UBL4A RHOT2 ZMAT3 ATP10A ZNF721 PKP4 PA2G4 SSRP1 FAM168B RBKS MC4R SAE1 TMX4 SNX17 CCNA2 CENPB NFU1 SDF4 MRPL12 TCF25 KCTD4 TONSL TACC3 SLC39A10 SMTN PMS2 CGNL1 ISM1 SLC25A10 UQCRFS1 METTL9 SNRPD3 ALPK3 TMEM256 NGRN SDHC RFC3 DDB1 SOX12 FAM168A SLC35A4 PLEKHJ1 NOP14 THAP4 VTI1B ACAD8 SLC6A8 BCR MRPL57 VPS25 TSR1 GLB1L2 MAD2L1 SMO NUDT21 PTPN18 TOMM22 RPL17 UQCRC2 C9orf78 RRM1 REEP4 SPCS3 NSMCE1 THBS1 TMEM183A NUDT3 BHLHA15 CCDC85B LIMS1 PLK1 GDF11 BTF3 UBB AKR7A2 TEX261 AK5 SSNA1 PRKAR2A ODC1 TRIM59 DCBLD2 RAB1B RPL37A SLC25A11 FARSB SEH1L PIK3R2 RNF19A ARL4C PHGDH SLC29A4 MRPS12 RPS18 PDGFC METTL17 SCCPDH CDC50A PYCR1 PCBD1 SLC2A2 SCARF2 SIRPA MAP7D3 VCAN TOP2A ALKBH7 TOMM70 PFAS SRSF7 TMEM14C SLC18A1 HMGN2 PAGR1 CSE1L GLS SNN UGT2B7 TXNDC5 NXT1 QDPR CUL7 MAP4K2 XPC OGDHL PIGK FH SLC25A39 RPS23 MAPK12 TMEM37 RHOB KRTAP2-4 NNMT ATRX TTK LUC7L3 PARP1 ADAM10 MYBBP1A DDX46 FZD1 BRI3BP TK1 SLC17A1 TNFRSF6B DAP3 PBK RRP1B TROAP SAMM50 NUTF2 RSL24D1 RSAD1 STON2 PCDH20 CAPN1 RCC1L RPLP2 FOXQ1 USP10 MATR3 PIN1 PTDSS2 STOML2 RPL5 PHLDB2 PET100 TRAF7 KCNIP1 MRPS26 SPR PTTG1 LSM4 FHOD3 ANAPC7 POLR1F SF3B5 MEA1 MT1E RPL14 WDR6 ZBED3 TCAF1 RNASEH2A MEPCE NUP133 BICC1 RPS15A ARMC9 PCBP2 SMC1A PUM3 ZBTB18 ZNF428 PRC1 BCL2 NDUFB11 MZT2B GPC4 RPL11 PPA2 SMC3 TOMM34 RPS16 RPA1 LYG1 NT5DC2 APRT RPS25 UQCRH TPX2 FGFRL1 RPSA SRM TSPYL4 RNASEH1 TMEM185A
